Paper: PMC9937885
Gene lists read by software from the paper's tables and supplementary files (Rummagene). Names were converted to human gene symbols, whatever the organism studied; row order is not kept.

Column: JCLA-37-e24833.nxml--Gene
Caption: The PPI network was constructed using the screened DEGs, which included **2**  Key differentially expressed genes in AF versus healthy controlsJUNFOSJUNBJUNDIL‐10IL‐6VEGFAEGFR1MMP9FOSB
Genes (7): FOS, FOSB, JUN, JUNB, JUND, MMP9, VEGFA
